Paper: PMC4607933
Source: Rummagene, which extracts columns of genes from supplementary tables. Genes are given as human symbols even where the study used another organism, and not in the table's order.

Column: v1.xml-Table_1-Gene_symbol
Genes (64): ABRAXAS1, AFF3, ALKBH2, ARMCX1, ASB8, BCCIP, BDH2, BTN3A2, CASP3, CASP6, CD33, CHEK1, CHST13, CPT2, CRBN, CREB3L4, DCUN1D1, DEFA1, DEFA3, EED, EEF1A1, ERLIN1, ETNK1, FBXO4, FBXW9, GFI1, HSH2D, HTRA3, ISY1, KCNH2, KLF6, LIMS1, LSM10, MAGEH1, MINPP1, MLLT3, MPO, MRPL19, N4BP2L2, OIP5, PHF14, PLAAT4, PLAC8, POLR1G, PXMP2, RNFT1, RNPC3, RPL34, SBNO1, SFXN4, SLC39A8, SP100, SRSF7, THEM4, TMEM216, TMEM69, TRMT2B, UBE2V2, USP38, USP48, WDR18, WDR5, XK, ZNF180

Column: v1.xml-Table_2-Symbol
Genes (37): C1QBP, CCT2, DEK, EEF1B2, FABP5, GCSH, H2AZ1, H2AZ2, H4C3, HINT1, HMGN2, HNRNPA1, HSPA8, MCM5, METTL5, MPC2, MRPL1, NDUFA8, NUCB2, PPA1, RPL26, RPL6, RPL7, RPLP0, RPLP1, RPS12, RPS18, RPS2, RPS3A, RPSA2, SERBP1, SNRPE, SOCS2, TFDP1, TMEM14B, TTC27, TXN

Column: v1.xml-Table_3-Symbol
Genes (19): AFDN, ASTN2, BNIP3L, CDKN2B, CFLAR, FBXW10B, FREM2, GZMM, ID2, LRP6, MIPOL1, ORC4, PPP1R3F, PRR20A, RFX4, SERPINB9, SLC19A3, UGT2B15, ZNF215

Column: v1.xml-Table_4-Symbol
Genes (30): AKT2, CBL, CDK4, CDK6, CDKN1A, CDKN1B, CRK, CTBP1, CTBP2, E2F1, E2F3, FOS, GRB2, HDAC1, HDAC2, KRAS, MAP2K1, MAPK1, MYC, NFKB1, NFKBIA, PIK3CB, PIK3R1, PTPN11, RAF1, RUNX1, STAT1, STAT5A, TGFBR1, TGFBR2
